Paper: PMC5517040 (part 25 of 40)
Gene lists read by software from the paper's tables and supplementary files (Rummagene). Names were converted to human gene symbols, whatever the organism studied; row order is not kept.

Column: pcbi.1005633.s012.xlsx-Table_S10-Unnamed_135
Caption: There are 82 stage III samples (Table 1), from which 82 sDNBs were identified (**S10 Table**)  The genes of sDNB of every sample in stage III for THCA.(XLSX)  Click here for additional data file
Genes (48): NTM, CXCL5, GSR, GABRB2, PCDHA6, ITGA11, CLDN2, SEZ6L2, PNPLA5, QPCT, GREB1, OAZ3, AHNAK2, CAPN8, TMT1B, UBE2QL1, HAPLN1, SFN, LAMP5, KLK11, DLX6, TMEM215, ULBP2, CATSPER1, MYRF, NAPSA, ATP11A, PSG1, BMERB1, TMEM92, KLK7, PERP, INSM2, SLC7A4, SCD, CYP26A1, SLC34A2, TMEM184A, ANXA8L1, PDZK1IP1, ARHGDIG, ZSCAN4, ECM1, XPR1, COL8A2, B3GNT3, CYP1B1, EPHA10

Column: pcbi.1005633.s012.xlsx-Table_S10-Unnamed_136
Caption: There are 82 stage III samples (Table 1), from which 82 sDNBs were identified (**S10 Table**)  The genes of sDNB of every sample in stage III for THCA.(XLSX)  Click here for additional data file
Genes (44): ARHGAP19, TMEM79, SLC6A14, PRSS23, SYT12, MAMLD1, LPL, PDE6C, SLC34A2, STAC2, PSG8, GRHL3, MRC2, ALDH3B1, DEPDC1B, KLK6, DCSTAMP, FAM178B, CST2, KCP, TMPRSS6, SLIT1, TBC1D2, MME, C1QL1, CSF2, PRUNE2, PDZRN4, RUNDC3A, HOXD1, KCNQ3, EPHA10, PRELID3A, SPINT1, S100A5, GRM4, SLC30A3, PNPLA5, MFAP2, RTL4, FN1, ADCY8, CXCL5, ULBP2

Column: pcbi.1005633.s012.xlsx-Table_S10-Unnamed_137
Caption: There are 82 stage III samples (Table 1), from which 82 sDNBs were identified (**S10 Table**)  The genes of sDNB of every sample in stage III for THCA.(XLSX)  Click here for additional data file
Genes (47): DTX4, CYP2W1, GABRP, LIPH, HOXD1, DPP4, SYTL5, ALOX15B, TCN1, NFE2L3, TNFSF18, ESPN, VGLL1, MGAT3, LPAR5, MC5R, EPS8, GABRB2, KRT15, SERPINB2, LCE1B, CRLF2, PROS1, DCSTAMP, UNC5CL, KCNQ3, ORM2, CLCA2, ST6GALNAC5, IL1RAP, TMPRSS6, SYN1, GRIN1, KRTAP2-1, QPCT, DHDH, B3GNT3, FGF5, PIANP, TMEM100, CITED1, CEACAM1, EVA1A, COL5A1, GJB3, TMEM92, INSM2

Column: pcbi.1005633.s012.xlsx-Table_S10-Unnamed_138
Caption: There are 82 stage III samples (Table 1), from which 82 sDNBs were identified (**S10 Table**)  The genes of sDNB of every sample in stage III for THCA.(XLSX)  Click here for additional data file
Genes (48): B3GNT3, LIPH, MYH4, DOK7, VGLL1, COL13A1, ALK, PPP1R1B, SFTA2, CITED1, MFAP2, CSF2, SLC18A3, SHC3, CTXN1, PROS1, CYSRT1, SYTL5, GSDMA, HOXD11, KCNQ3, IRX5, KLHDC8A, SLC34A2, PLEKHN1, DLGAP3, KLK7, NT5E, GALNT5, IL36RN, LEMD1, EPHX3, MXRA8, FOLH1, OPRPN, PDZK1IP1, FN1, SPOCD1, GNLY, JPH3, KLK6, TMT1B, SHF, TMEM215, TMPRSS6, EPHA10, REN, GJB4

Column: pcbi.1005633.s012.xlsx-Table_S10-Unnamed_139
Caption: There are 82 stage III samples (Table 1), from which 82 sDNBs were identified (**S10 Table**)  The genes of sDNB of every sample in stage III for THCA.(XLSX)  Click here for additional data file
Genes (48): CSF2, PRSS1, KCNQ3, TRPC5, LAMB3, CLDN10, GABRB2, SPTBN2, IL31RA, BIRC7, PLEKHN1, KRT16, EGF, CXCL17, GOLT1A, CPNE4, CRLF2, MAMLD1, SRPX2, ALDH1A3, SYT1, KLK7, KRT6A, PRR15, REN, TMEM92, AMIGO2, MDFI, RBFOX1, RDH5, VSTM2L, PERP, DMBX1, RAB27B, CDH6, TEKT5, KLK10, EPS8, CXCL1, WNT7A, EPHA10, IL36A, CDC42EP3, GALNT5, PDZK1IP1, TMEM79, FAM178B, SFN

Column: pcbi.1005633.s012.xlsx-Table_S10-Unnamed_140
Caption: There are 82 stage III samples (Table 1), from which 82 sDNBs were identified (**S10 Table**)  The genes of sDNB of every sample in stage III for THCA.(XLSX)  Click here for additional data file
Genes (48): C1QL1, TMPRSS6, CAMK2N1, C1QTNF12, HP, GLRA1, GALNT13, ACBD7, ETNK2, SPINT1, ULBP2, TENM1, DMBX1, FUT2, SYT8, LIPH, EGLN3, KLK10, TNNI3, COL2A1, EPHX3, INAVA, FAM25A, TMEM59L, AHNAK2, KLK7, HMGA2, SCEL, ADGRG2, LRP4, ASPHD1, BRSK1, CST6, IBSP, MPZL2, CRCT1, F2RL2, DISP3, SEZ6L2, PSG1, IL17RD, STRA6, FRMD5, OR4D10, EPHA10, VGLL1, ABTB2, GALNT5

Column: pcbi.1005633.s012.xlsx-Table_S10-Unnamed_141
Caption: There are 82 stage III samples (Table 1), from which 82 sDNBs were identified (**S10 Table**)  The genes of sDNB of every sample in stage III for THCA.(XLSX)  Click here for additional data file
Genes (47): OR4D10, SCEL, PGLYRP3, BAIAP3, REG1A, FUT6, OVCH2, C6orf15, ICAM4, TNFRSF21, PCSK1N, IL17RD, SYT12, MMP11, GOLT1A, PRSS22, MGAT3, EPHA10, PAX7, DACH2, FN1, ABCA12, TMPRSS6, ANXA8L1, SERPINA4, MROH6, KLHDC8A, GPR37, GAP43, RNF24, MXRA8, ENDOD1, PROS1, ETV4, CSF2, KIAA1549L, DSC3, HCN4, NAPSA, SERPINA1, BRINP2, C2CD4A, TRIM7, SRCIN1, PERP, MRC2, RAB27B

Column: pcbi.1005633.s012.xlsx-Table_S10-Unnamed_142
Caption: There are 82 stage III samples (Table 1), from which 82 sDNBs were identified (**S10 Table**)  The genes of sDNB of every sample in stage III for THCA.(XLSX)  Click here for additional data file
Genes (44): XKRX, GRHL3, PROS1, KLK6, ZCCHC12, DMBX1, GPR37, FXYD3, SACK1A, CDH6, DSC3, TMPRSS4, SYT12, KRTAP8-1, ETHE1, C1orf226, MRC2, CLDN10, TMEM184A, TGFA, LCE1B, PRR32, COL12A1, CCL17, MAGEE2, HMGA2, SCEL, TMEM92, PSG1, RXRG, EPHA10, PCDHA6, GJB3, TMEM215, HOXC10, TENM1, TMPRSS6, FAM178B, FUT3, WT1, NPBWR1, CD320, SLC22A16, GABRB2

Column: pcbi.1005633.s012.xlsx-Table_S10-Unnamed_143
Caption: There are 82 stage III samples (Table 1), from which 82 sDNBs were identified (**S10 Table**)  The genes of sDNB of every sample in stage III for THCA.(XLSX)  Click here for additional data file
Genes (41): FIGNL2, SCG5, RETN, ADCY8, TMEM92, ITGA2, PNPLA5, SLC34A2, LRG1, COL5A2, FAM178B, TMEM59L, TP63, CSF2, MFAP2, TM4SF4, NOX4, FXYD3, SOX11, C1QTNF12, DLGAP3, PROS1, VSTM2L, IL1RAP, PRSS1, CDSN, ST6GALNAC5, RAET1E, DMBX1, TMT1B, NPC2, PCSK1N, CHRNA1, DHDH, FN1, SNCG, KLK10, CCL1, WNT7A, MIXL1, WT1

Column: pcbi.1005633.s012.xlsx-Table_S10-Unnamed_144
Caption: There are 82 stage III samples (Table 1), from which 82 sDNBs were identified (**S10 Table**)  The genes of sDNB of every sample in stage III for THCA.(XLSX)  Click here for additional data file
Genes (42): HPCAL4, HRH1, CYSRT1, C1orf115, MYBPHL, PLEKHN1, TMEM184A, BCHE, NECTIN4, ELFN2, LIPH, HOXD10, ALDH3B2, GAP43, SULT4A1, ANXA8, S100A5, SCEL, TMT1B, OR4D10, CITED1, ADRB3, GALNT15, SEZ6L2, ESPN, SLPI, RAB27B, TINCR, LAMB3, EPHA10, MAMLD1, CD177, APCDD1L, PRR15, ADAMTS14, RASD2, BNC1, SLC6A1, DCSTAMP, C1QTNF12, FN1, CST6

Column: pcbi.1005633.s012.xlsx-Table_S10-Unnamed_145
Caption: There are 82 stage III samples (Table 1), from which 82 sDNBs were identified (**S10 Table**)  The genes of sDNB of every sample in stage III for THCA.(XLSX)  Click here for additional data file
Genes (42): SYTL5, FUT2, TENM1, PNP, FAT2, GABRG3, TGFBR1, CXCL6, MXRA5, TMEM184A, CRLF1, POSTN, OLAH, CITED1, GAP43, IQSEC3, ITGA3, ALDH3B2, FRMD5, C11orf16, MMP11, KLK7, ADCY8, TCIM, HMGA2, HAPLN1, SFTA2, SPTBN2, OBP2B, MMP13, ELANE, KLK9, SLC18A3, SEZ6L2, STRA6, SLC34A2, HOXD1, FAM25A, ADGRF4, SERPINB5, RAB27B, CLDN10

Column: pcbi.1005633.s012.xlsx-Table_S10-Unnamed_146
Caption: There are 82 stage III samples (Table 1), from which 82 sDNBs were identified (**S10 Table**)  The genes of sDNB of every sample in stage III for THCA.(XLSX)  Click here for additional data file
Genes (40): HPCAL4, RAB34, BEAN1, TBC1D2, TGFBR1, MCEMP1, KCNJ2, PPP1R1B, SLPI, STAC, ICAM5, LRATD1, NIPAL4, RSPO1, STRA6, CPXCR1, ENPP3, CCL11, SLC6A1, SHROOM4, CELF4, NPC2, CDH4, ZFR2, ADCY8, UPK2, ACTBL2, NGEF, HAPLN1, KCNQ3, CTHRC1, SLC30A3, TMPRSS4, DACH2, FBLIM1, FAXC, SAA4, TRIM54, SPTBN2, ALOX15B

Column: pcbi.1005633.s012.xlsx-Table_S10-Unnamed_147
Caption: There are 82 stage III samples (Table 1), from which 82 sDNBs were identified (**S10 Table**)  The genes of sDNB of every sample in stage III for THCA.(XLSX)  Click here for additional data file
Genes (41): DISP3, NRK, AHNAK2, B3GNT3, FN1, CLDN10, CTHRC1, PDZRN4, PDE4C, VCAN, C2CD4A, DDN, CHAT, DRAXIN, SAA2, NPW, TENM1, DCSTAMP, IRX1, NECTIN4, FAM25A, KLK10, ELFN2, GPR87, MC2R, SPINK6, FUT3, GAP43, SPRR3, GJB3, PNPLA5, INAVA, KRT16, CEACAM6, SYN1, SHROOM4, RAB3B, RDH5, SYT1, GPT, PSG1

Column: pcbi.1005633.s012.xlsx-Table_S10-Unnamed_148
Caption: There are 82 stage III samples (Table 1), from which 82 sDNBs were identified (**S10 Table**)  The genes of sDNB of every sample in stage III for THCA.(XLSX)  Click here for additional data file
Genes (40): MMP11, SLC22A16, CCL24, SERPINA1, CCND1, SLC34A2, HS6ST2, ALOX15B, NKX2-8, HAPLN1, ITGA2, PDZRN4, SLC27A6, SCN1B, MACROD2, SLPI, SYT12, B3GNT3, ABCA12, PRR32, EPHA10, WTIP, LAMP5, CA7, KRT16, NPW, KRT6C, C1QTNF12, CYP2S1, NGEF, CRLF1, GJB3, CAMK2N1, PPP1R1B, RDH5, VSTM2L, CD55, CCNA1, IL17C, SCEL

Column: pcbi.1005633.s012.xlsx-Table_S10-Unnamed_149
Caption: There are 82 stage III samples (Table 1), from which 82 sDNBs were identified (**S10 Table**)  The genes of sDNB of every sample in stage III for THCA.(XLSX)  Click here for additional data file
Genes (41): PSG8, CTXN1, SIGLEC6, ELFN2, KLK7, ACAN, C8A, IL1RAP, SMCO2, ERAS, HSD17B2, STAC, NXN, CDKN2B, NGEF, ACTBL2, DLX5, FAM178B, APCDD1L, SPRR1B, CATSPER1, TMEM79, SLC13A5, EPHA10, CD276, SLC34A2, RNF183, RXRG, GALNT6, CAMK2N1, MARCO, ENPP3, ALOX15B, EPHX3, BMP1, DTX4, LCE3D, CLDN16, KCNJ2, ADAMTS14, DCSTAMP

Column: pcbi.1005633.s012.xlsx-Table_S10-Unnamed_150
Caption: There are 82 stage III samples (Table 1), from which 82 sDNBs were identified (**S10 Table**)  The genes of sDNB of every sample in stage III for THCA.(XLSX)  Click here for additional data file
Genes (39): SPTBN2, ACBD7, C2CD4A, RTL4, CHI3L1, PNPLA5, KCNJ2, KRT6C, DRAXIN, LAMB3, COL10A1, CCDC33, SLC6A8, PCDH1, COL6A3, C1QL2, POSTN, ESPN, LPAR5, B3GNT3, MDFI, MACC1, ARHGAP36, GJB3, CEACAM6, STH, CA7, COL6A1, GABRB2, CDH11, SIGLEC7, NOD1, PLA2G10, TMEM92, SYT12, MMP13, SHISA6, NGEF, GALE

Column: pcbi.1005633.s012.xlsx-Table_S10-Unnamed_151
Caption: There are 82 stage III samples (Table 1), from which 82 sDNBs were identified (**S10 Table**)  The genes of sDNB of every sample in stage III for THCA.(XLSX)  Click here for additional data file
Genes (39): MROH6, PLXNC1, FGFR3, AWAT2, FAM20A, UBE2QL1, SLC34A2, FIBCD1, HRH1, LGALS7, FUT6, CD177, APCDD1L, KLHDC8A, TMEM79, STAC, PDZRN4, MISP, LGALS7B, SP8, FAM228A, CYP2S1, JPH3, ENTPD1, TMEM130, IGFL1, SPANXA2, ETV4, CFI, LAMB3, KLK10, PROS1, SLC6A14, ELFN2, DCSTAMP, UPK2, SFRP5, SHROOM4, KCNJ2

Column: pcbi.1005633.s012.xlsx-Table_S10-Unnamed_152
Caption: There are 82 stage III samples (Table 1), from which 82 sDNBs were identified (**S10 Table**)  The genes of sDNB of every sample in stage III for THCA.(XLSX)  Click here for additional data file
Genes (36): XKRX, RASD2, ADGRF4, CXCL5, PLEKHN1, PRR15, SEBOX, ACBD7, CSPG4, KCNQ3, TMT1B, SYT12, NOX4, DPP4, GPR87, IFNA10, GALNT7, COL10A1, RAET1E, ADAMTS14, REN, CHRND, SERPINA1, GALE, PSG1, FRMD5, RXRG, TACSTD2, NECTIN4, TREM1, HPCAL4, PITX3, PHYHIP, HMGA2, GGCT, SLC6A20

Column: pcbi.1005633.s012.xlsx-Table_S10-Unnamed_153
Caption: There are 82 stage III samples (Table 1), from which 82 sDNBs were identified (**S10 Table**)  The genes of sDNB of every sample in stage III for THCA.(XLSX)  Click here for additional data file
Genes (40): PPP1R1B, GJB3, EPHA10, PDZK1IP1, KLK6, TMEM79, B3GNT3, ANXA8L1, AWAT2, BAIAP3, CEACAM6, SYT1, TMT1B, PLCD3, SERPINA1, KLK7, MTCL3, C1QTNF12, PERP, INAVA, PGPEP1, ANXA8, MET, GAP43, TMPRSS6, COMP, GAS2L2, SLC6A20, CAMK2N2, IL37, LZTS1, SYT12, ESR1, CLDN10, BRSK1, PLD3, FUT6, MUC21, CDH6, IFNL2

Column: pcbi.1005633.s012.xlsx-Table_S10-Unnamed_154
Caption: There are 82 stage III samples (Table 1), from which 82 sDNBs were identified (**S10 Table**)  The genes of sDNB of every sample in stage III for THCA.(XLSX)  Click here for additional data file
Genes (36): PNPLA5, LIPH, KLK6, CDH6, TACSTD2, SRPX2, MFGE8, CXCL14, TMEM163, NOD1, CYSRT1, IGFL1, ABTB2, B3GNT3, GPR87, PSG1, TRNP1, EHF, STRA6, CDSN, ICAM5, COL10A1, CST5, SBSN, PPP1R1B, PCSK1N, TESC, TMEM92, SAA2, TINCR, EGFL6, FNDC4, KIRREL3, DMBX1, ESPN, ST6GALNAC5

Column: pcbi.1005633.s012.xlsx-Table_S10-Unnamed_155
Caption: There are 82 stage III samples (Table 1), from which 82 sDNBs were identified (**S10 Table**)  The genes of sDNB of every sample in stage III for THCA.(XLSX)  Click here for additional data file
Genes (40): PSG5, CLDN10, RHOV, ADAMTS14, GRM5, NPDC1, HMGA2, SRPX2, SLC34A2, MROH6, STAC, QPCT, TMPRSS4, TMT1B, MMP13, ENTPD8, SLC6A20, VSNL1, SFN, C11orf86, TMEM92, TMPRSS6, IFIT2, ITGA2, ELAVL3, RASD2, PDE4C, CATSPERT, SACK1A, NAPSA, SERPINB7, NECTIN4, LRP4, PIANP, NKAIN4, COL11A1, GABRB2, TREM1, TNFSF18, TIAM1

Column: pcbi.1005633.s012.xlsx-Table_S10-Unnamed_156
Caption: There are 82 stage III samples (Table 1), from which 82 sDNBs were identified (**S10 Table**)  The genes of sDNB of every sample in stage III for THCA.(XLSX)  Click here for additional data file
Genes (39): ADAM28, XPR1, SMIM24, SERPINB4, GDF15, XDH, CST5, EPHA10, IGFL2, LINGO1, CDKN2B, SLPI, ALOX5, NPTX2, MMP13, CRLF1, DPP4, CLDN10, EPS8L3, L1CAM, HAPLN1, SYN1, UNC5CL, PNPLA5, COL6A3, ADAMTS14, CYP2S1, HOXD4, SYT12, CFHR4, TMEM215, CST6, GBX2, KCNQ3, NAT14, FAP, CHI3L1, UNC5B, RSPO4

Column: pcbi.1005633.s012.xlsx-Table_S10-Unnamed_157
Caption: There are 82 stage III samples (Table 1), from which 82 sDNBs were identified (**S10 Table**)  The genes of sDNB of every sample in stage III for THCA.(XLSX)  Click here for additional data file
Genes (36): ABCB5, TMEM100, CLDN10, FAM178B, CCL1, IVL, DCSTAMP, COL13A1, PTPRH, SH3TC2, ITGB5, TMPRSS6, KCNQ3, CSF2, FAM25A, PRSS1, PROS1, ADCY8, SYT1, PNPLA5, ENTPD2, COL5A2, SPOCK2, FAP, DSC3, B3GNT3, IL36RN, TIMP1, ALOX5, FUT3, MDK, HMGA2, FOLH1, ACP7, KCNN4, PPP1R1B

Column: pcbi.1005633.s012.xlsx-Table_S10-Unnamed_158
Caption: There are 82 stage III samples (Table 1), from which 82 sDNBs were identified (**S10 Table**)  The genes of sDNB of every sample in stage III for THCA.(XLSX)  Click here for additional data file
Genes (37): CBX2, SEZ6L2, SPOCD1, SOX11, SIX1, CSF2, ARSL, APCDD1L, SERPINA1, BRINP2, WIF1, SDK1, CACNG4, CST1, PRR15, GABRB2, FXYD3, SHISA6, AKR1B10, ZSCAN4, MUC21, CYSRT1, RTL4, UPK2, TRPC5, EPHX3, HMGA2, FAM178B, KCNQ3, PROS1, TMT1B, SYT12, GAP43, RHOV, CTXN1, CATSPER1, MFAP2

Column: pcbi.1005633.s012.xlsx-Table_S10-Unnamed_159
Caption: There are 82 stage III samples (Table 1), from which 82 sDNBs were identified (**S10 Table**)  The genes of sDNB of every sample in stage III for THCA.(XLSX)  Click here for additional data file
Genes (39): COL10A1, IGSF1, GATA5, KRT19, HPCAL4, FRMD5, PSG1, SIGLEC15, MYADML2, DMBX1, AZU1, CLCN7, CDH11, LIPH, BAIAP3, PSG8, SPAG11B, CTXN1, GRHL3, ELFN2, TRPC5, GGCT, RYR1, CEACAM6, MELTF, IL1RAP, SPRR1A, CPA4, TSC22D1, LAMB3, MMP13, MDFI, TGM2, WNT10A, CCNA1, LRRK2, BEAN1, SPTBN2, SHROOM4

Column: pcbi.1005633.s012.xlsx-Table_S10-Unnamed_160
Caption: There are 82 stage III samples (Table 1), from which 82 sDNBs were identified (**S10 Table**)  The genes of sDNB of every sample in stage III for THCA.(XLSX)  Click here for additional data file
Genes (35): MUC21, FN1, EPHA10, CCNA1, PDZK1IP1, CD164L2, LGALS3, MMP13, MCEMP1, KCNQ3, LAD1, LCTL, AHNAK2, VTCN1, EN1, SLC7A4, ARSI, ACTBL2, PNPLA5, FAM178B, ALDH3B1, B3GNT7, SPOCK3, DCSTAMP, GALNT5, CD109, PDZRN4, OR5A1, AWAT2, ITGB4, TESC, TMPRSS6, SFTPB, PRSS1, ALK

Column: pcbi.1005633.s012.xlsx-Table_S10-Unnamed_161
Caption: There are 82 stage III samples (Table 1), from which 82 sDNBs were identified (**S10 Table**)  The genes of sDNB of every sample in stage III for THCA.(XLSX)  Click here for additional data file
Genes (37): CDH3, GJB3, FAM178B, PROS1, ALPP, SLC7A4, PRB3, B3GNT3, ARHGAP36, SLC9A5, MYH1, ADCY8, ICAM5, FOLH1, CST6, MAMLD1, SPOCD1, ALOX5, TINCR, TMEM270, TNNT3, NGEF, CST2, TGM1, ABCA12, SYTL5, ARSL, VGLL1, MTCL3, MS4A3, GAP43, CACNG4, RAB27B, GPR37, LIPH, RXRG, ARMCX3

Column: pcbi.1005633.s012.xlsx-Table_S10-Unnamed_162
Caption: There are 82 stage III samples (Table 1), from which 82 sDNBs were identified (**S10 Table**)  The genes of sDNB of every sample in stage III for THCA.(XLSX)  Click here for additional data file
Genes (36): SPRR1B, C1QL1, CYP26A1, GRHL3, FN1, HMGA2, TBC1D2, IL36A, QSOX1, AHNAK2, GSDMA, CAMK2N1, EMILIN2, ESPN, MELTF, NYAP2, GPR37, LAMB3, KISS1R, PCDHA2, KLK6, TMT1B, CALHM1, GAP43, SLC6A20, CITED1, PSG1, LRATD1, SERPINB4, PERP, GPR55, SDK1, NCAM2, RIPPLY3, GABRB2, DRAXIN

Column: pcbi.1005633.s012.xlsx-Table_S10-Unnamed_163
Caption: There are 82 stage III samples (Table 1), from which 82 sDNBs were identified (**S10 Table**)  The genes of sDNB of every sample in stage III for THCA.(XLSX)  Click here for additional data file
Genes (40): SPRR1B, SERPINB5, LRP4, SLC18A3, ETV4, FOXL2NB, MACC1, NOX4, SCEL, LEMD1, FOXA3, INAVA, PCSK1N, KCP, LY6D, CFTR, FOXI2, OR4D10, CAPN8, SLC30A3, CACNG4, LRG1, MYOZ1, ADAMTS14, MMP7, SIGLEC15, PRAMEF12, SPTBN2, CLCA2, NYAP2, FN1, GDF15, DHDH, NPC2, CITED1, CTHRC1, KLK11, ULBP2, SOX11, KRT15

Column: pcbi.1005633.s012.xlsx-Table_S10-Unnamed_164
Caption: There are 82 stage III samples (Table 1), from which 82 sDNBs were identified (**S10 Table**)  The genes of sDNB of every sample in stage III for THCA.(XLSX)  Click here for additional data file
Genes (36): CDH6, GAP43, HRH1, STRA6, SP8, MS4A15, KLK7, MCEMP1, IGFBP6, CDSN, KLK6, DSC3, IER5L, ESPN, PSG1, GABRA6, CST1, BAIAP3, CLDN10, FST, SLC12A1, EMILIN2, CAMK2N1, CCR9, DIRAS1, INAVA, ADAM12, GDF15, LRP4, SLC34A2, RTBDN, KRT15, RASGRF1, ALKAL2, NECTIN4, SEZ6L2

Column: pcbi.1005633.s012.xlsx-Table_S10-Unnamed_165
Caption: There are 82 stage III samples (Table 1), from which 82 sDNBs were identified (**S10 Table**)  The genes of sDNB of every sample in stage III for THCA.(XLSX)  Click here for additional data file
Genes (33): MMP11, HRH1, PRSS1, HCN4, RNF183, UPP1, SRPX2, GRIK3, SFTPB, MUCL1, MMP10, PLEKHN1, TMEM79, QSOX1, ASPHD1, TMPRSS6, GABRB2, CD55, LIPH, MTMR11, MME, NAPSA, UBE2QL1, KLHDC8A, CDKN2B, ADAMTS14, CEACAM6, RNASE7, IGFL1, KCNJ2, TPRG1, CST5, AHNAK2

Column: pcbi.1005633.s012.xlsx-Table_S10-Unnamed_166
Caption: There are 82 stage III samples (Table 1), from which 82 sDNBs were identified (**S10 Table**)  The genes of sDNB of every sample in stage III for THCA.(XLSX)  Click here for additional data file
Genes (38): ADCY8, CRCT1, PRR15, NMU, GRHL3, GABRB2, RXRG, FRMD5, TMT1B, GJB3, COMP, SYN1, ART3, ST3GAL5, SCEL, PLPPR1, LAD1, ADAMTS9, LIPH, TMEM184A, SYT12, EPHB3, ITGB4, EVPL, VTCN1, B3GNT3, ABCA12, VGLL1, SIGLEC15, HAPLN4, REN, NECTIN4, MMP14, LAMB3, CTSC, CDKN2B, TMEM79, SPINT1

Column: pcbi.1005633.s012.xlsx-Table_S10-Unnamed_167
Caption: There are 82 stage III samples (Table 1), from which 82 sDNBs were identified (**S10 Table**)  The genes of sDNB of every sample in stage III for THCA.(XLSX)  Click here for additional data file
Genes (34): GJB3, EPPK1, LAMA3, LCN6, VTCN1, GABRG3, CACNG4, IGFL2, IL36RN, GAP43, LRP4, SULT4A1, ELFN2, SPINT1, MATN3, C11orf86, GPR87, GLDN, IL37, SERPINB13, KRT6A, MEX3A, TRIM54, PPP1R1B, CLEC11A, INAVA, COL19A1, BEAN1, BNC1, LRG1, HCN4, NHLRC4, STRA6, KCNQ3

Column: pcbi.1005633.s012.xlsx-Table_S10-Unnamed_168
Caption: There are 82 stage III samples (Table 1), from which 82 sDNBs were identified (**S10 Table**)  The genes of sDNB of every sample in stage III for THCA.(XLSX)  Click here for additional data file
Genes (34): CHST6, SPRR2A, SAA2, CDKN2A, TMEM184A, SLC34A2, LBX2, DPP4, ARSI, ST6GALNAC5, ITGA2, WTIP, LRP4, SYT12, PRELID3A, NECTIN4, HOXC10, MPZL2, DSC2, WNT2, NR0B1, SLPI, PSG8, MMP10, AWAT2, OR4D10, KRT16, KIAA1549L, PERM1, DCSTAMP, TMPRSS4, DTX4, NUDT11, VGLL1

Column: pcbi.1005633.s012.xlsx-Table_S10-Unnamed_169
Caption: There are 82 stage III samples (Table 1), from which 82 sDNBs were identified (**S10 Table**)  The genes of sDNB of every sample in stage III for THCA.(XLSX)  Click here for additional data file
Genes (36): SCEL, MTNR1A, ALK, SYTL5, C2CD4B, PLA2G2E, GRHL3, KLHDC8A, IL37, SPTBN2, FN1, PLPPR3, CHRDL2, CAMK2N2, MISP, IL1RAP, SERPINA1, TENM1, PCSK9, SLIT1, ERC2, HOXA11, CACNG4, MAMLD1, DPP4, GABRB2, ICAM5, CATSPER1, ADCY8, HOXD1, FAM20A, STRA6, HMGA2, CARD18, KLK11, ANXA8

Column: pcbi.1005633.s012.xlsx-Table_S10-Unnamed_170
Caption: There are 82 stage III samples (Table 1), from which 82 sDNBs were identified (**S10 Table**)  The genes of sDNB of every sample in stage III for THCA.(XLSX)  Click here for additional data file
Genes (34): LCN2, COL11A1, LIPH, COMP, TIMP1, SERPINA7, NPDC1, PRRT1, C2orf81, MUC5B, MROH6, B3GNT3, ADAMTS14, OR4D10, KCNQ3, AHNAK2, PTGER1, SCG5, SERPINA1, GPR87, IL1RAP, PSG3, SCEL, NPTX2, DSC2, TMEM92, CLDN10, NRP2, ADAMTS18, CST2, COXFA4L3, ABTB2, PROS1, IL37

Column: pcbi.1005633.s012.xlsx-Table_S10-Unnamed_171
Caption: There are 82 stage III samples (Table 1), from which 82 sDNBs were identified (**S10 Table**)  The genes of sDNB of every sample in stage III for THCA.(XLSX)  Click here for additional data file
Genes (33): SP8, GABRB2, TNKS, HCN4, MAMLD1, IL1RAP, LAD1, GOLT1A, TMPRSS4, TMEM100, BEAN1, SYT12, TMEM150B, KRT31, MMP10, XPR1, IGFL2, TMEM130, PCSK1N, QSOX1, GALE, TUSC3, ALOX15B, CD109, MPZL2, BAALC, PRR15, KCNJ2, SLC6A20, GJB3, ST6GALNAC5, IGFL1, TMEM184A

Column: pcbi.1005633.s012.xlsx-Table_S10-Unnamed_172
Caption: There are 82 stage III samples (Table 1), from which 82 sDNBs were identified (**S10 Table**)  The genes of sDNB of every sample in stage III for THCA.(XLSX)  Click here for additional data file
Genes (33): FRMD5, TACSTD2, SERPINA4, TMEM278, CDH3, NECTIN4, CDK15, SLC18A3, GALE, QPCT, PSG3, MAMLD1, TAGLN3, IGFL2, GABRB2, SPTBN2, HPGDS, MRC2, ADCY8, COL8A2, STAC, OR4D10, MFGE8, DMBX1, IVL, HTR7, DCSTAMP, TENM1, ITGA2, KCP, BEAN1, PDLIM4, GRM5

Column: pcbi.1005633.s012.xlsx-Table_S10-Unnamed_173
Caption: There are 82 stage III samples (Table 1), from which 82 sDNBs were identified (**S10 Table**)  The genes of sDNB of every sample in stage III for THCA.(XLSX)  Click here for additional data file
Genes (34): NECTIN4, DPP4, PDCL2, ADCY8, GRHL3, KLK5, KCNQ3, WNT7A, FRMD5, CST5, MAMLD1, ZFR2, NGEF, TMPRSS6, C2CD4B, AMIGO2, HLA-G, TXNDC17, MARCO, SPANXA2, DCSTAMP, NAPSA, LMX1B, SLPI, COMP, SCEL, MDK, NPTX2, IL1RAP, SPRR3, FILIP1, GJB4, TMEM130, AHNAK2

Column: pcbi.1005633.s012.xlsx-Table_S10-Unnamed_174
Caption: There are 82 stage III samples (Table 1), from which 82 sDNBs were identified (**S10 Table**)  The genes of sDNB of every sample in stage III for THCA.(XLSX)  Click here for additional data file
Genes (29): FOXA1, LRP4, PTPRE, FOLH1, CDSN, IVL, SLC6A14, ADCY8, FN1, QSOX1, FCGR3B, MUC4, PLXNC1, OPCML, TFPI2, GABRB2, FAM178B, RHOV, KLHDC8A, SIGLEC6, LIPH, CREG2, RDH5, CYP26A1, HP, SLIT1, SERPINA1, CRYBG2, S100A2

Column: pcbi.1005633.s012.xlsx-Table_S10-Unnamed_175
Caption: There are 82 stage III samples (Table 1), from which 82 sDNBs were identified (**S10 Table**)  The genes of sDNB of every sample in stage III for THCA.(XLSX)  Click here for additional data file
Genes (32): SFN, CTXN1, PSG1, GRHL3, RYR1, BAIAP3, SPTBN2, FAP, MLLT11, KHDC1L, KISS1, CTAG2, EPHB3, KRT6A, SYT1, PLEKHN1, LCE1B, CYP2W1, NECTIN4, TMPRSS4, TRPC5, QPCT, VWA2, CYP2S1, MAMLD1, EPHX3, SLC18A3, STRA6, SLC6A20, GPR87, CST1, NELL2

Column: pcbi.1005633.s012.xlsx-Table_S10-Unnamed_176
Caption: There are 82 stage III samples (Table 1), from which 82 sDNBs were identified (**S10 Table**)  The genes of sDNB of every sample in stage III for THCA.(XLSX)  Click here for additional data file
Genes (32): EVA1A, NECTIN1, FAM25A, EPHA10, SLC18A3, RIN1, ZIC1, SLC6A20, ITGA3, SLC34A2, GRHL3, CTXN1, TMPRSS6, SDK1, PITX2, AHNAK2, SACK1A, BCL2L1, CHRM3, KLK7, KLK5, TMEM92, CAPN8, COL7A1, INAVA, KCNQ3, CSF2, PHACTR3, SEC14L2, KLHDC8A, PDLIM4, SPOCD1

Column: pcbi.1005633.s012.xlsx-Table_S10-Unnamed_177
Caption: There are 82 stage III samples (Table 1), from which 82 sDNBs were identified (**S10 Table**)  The genes of sDNB of every sample in stage III for THCA.(XLSX)  Click here for additional data file
Genes (33): NECTIN4, SPRR1B, HCN4, FXYD3, ITGA2, LAD1, XKRX, KLK7, STRA6, CRLF2, MSMB, HRG, CAMK2N1, SUSD4, B3GNT3, SPECC1, VTCN1, KCNQ3, CACNG4, ELFN2, SHROOM4, UNC5CL, ALOX5, MAMLD1, GRIN3B, ST6GALNAC5, PRSS3, EDIL3, PROS1, PTGER1, LRP4, CDKN2B, AHNAK2

Column: pcbi.1005633.s012.xlsx-Table_S10-Unnamed_178
Caption: There are 82 stage III samples (Table 1), from which 82 sDNBs were identified (**S10 Table**)  The genes of sDNB of every sample in stage III for THCA.(XLSX)  Click here for additional data file
Genes (30): SLC34A2, SERPINB5, TMPRSS6, SLC18A3, DTX4, BAIAP3, CACNG4, MDK, IL36RN, SPTBN2, PLA2G2E, PODNL1, VSTM2L, SRPX2, PRELID3A, CST5, SYTL5, ASPHD1, POSTN, B3GNT3, RTL4, CLDN16, KRT17, LRG1, MROH6, C1QTNF12, CDH3, GALE, S100A16, SACK1A

Column: pcbi.1005633.s012.xlsx-Table_S10-Unnamed_179
Caption: There are 82 stage III samples (Table 1), from which 82 sDNBs were identified (**S10 Table**)  The genes of sDNB of every sample in stage III for THCA.(XLSX)  Click here for additional data file
Genes (31): SERPINB4, ADCY8, SLC4A10, KRTDAP, EPHA10, MFAP2, CLDN10, VTCN1, CDKN2A, CATSPER1, ALDH1A3, TMPRSS6, TMEM59L, SCN1B, SYTL5, DUSP5, KRT13, PDLIM4, NOX1, KRT15, FAM25A, C5orf46, KCNJ2, PCDHB6, TINCR, GRHL3, STRA6, FGG, XPR1, GAP43, EPHB3

Column: pcbi.1005633.s012.xlsx-Table_S10-Unnamed_180
Caption: There are 82 stage III samples (Table 1), from which 82 sDNBs were identified (**S10 Table**)  The genes of sDNB of every sample in stage III for THCA.(XLSX)  Click here for additional data file
Genes (31): ALDH3B1, TMEM278, MPZL2, SYTL5, B3GNT3, MMP16, SYN1, HOXA11, EXTL1, LAMB3, SHROOM4, MCEMP1, PROS1, HGFAC, KRT79, MUC21, MUC1, KLK6, STBD1, PNPLA5, TMPRSS6, MCHR1, ADAMTS14, NYAP2, CXCL17, AHNAK2, MMP7, PRSS3, IVL, GAP43, CHRNG

Column: pcbi.1005633.s012.xlsx-Table_S10-Unnamed_181
Caption: There are 82 stage III samples (Table 1), from which 82 sDNBs were identified (**S10 Table**)  The genes of sDNB of every sample in stage III for THCA.(XLSX)  Click here for additional data file
Genes (32): SERPINA1, VSTM2L, ITGA2, HOXB6, SEZ6L2, ENTPD2, SYTL5, FXYD3, IGSF1, LIPH, MCEMP1, COMP, MRC2, AHNAK2, DPP4, KRT15, DHDH, SLC28A3, PIWIL1, IL1RAP, NTRK1, GRHL3, GJB3, SLC2A12, FRMD5, RYR1, FN1, MYH1, INAVA, FAXC, NEFL, SYT12

Column: pcbi.1005633.s012.xlsx-Table_S10-Unnamed_182
Caption: There are 82 stage III samples (Table 1), from which 82 sDNBs were identified (**S10 Table**)  The genes of sDNB of every sample in stage III for THCA.(XLSX)  Click here for additional data file
Genes (31): ROR1, IVL, EMILIN2, INAVA, GABRB2, NOX4, SFN, STRA6, ADGRF4, GRM4, CD164L2, SLC27A6, SERPINA1, MCEMP1, OLAH, PHLDA3, SYN1, FAM178B, CST1, KLK7, C1orf74, PNPLA5, TGM1, CCL13, MAMLD1, PSG9, LIPH, MMP23B, PLCD3, KCNN4, ADAMTS14

Column: pcbi.1005633.s012.xlsx-Table_S10-Unnamed_183
Caption: There are 82 stage III samples (Table 1), from which 82 sDNBs were identified (**S10 Table**)  The genes of sDNB of every sample in stage III for THCA.(XLSX)  Click here for additional data file
Genes (28): MTCL3, KCNQ3, TMPRSS4, GLDN, C1QL1, CTHRC1, GOLT1A, CHRNA1, DCSTAMP, TM4SF4, NECTIN4, CCL1, SPTBN2, LRRN4, NPTX2, STRA6, EPHB3, CRLF1, GJB3, PLEKHN1, PTCHD4, RNF183, TREM1, SLC6A20, COL10A1, GABRB2, ZG16B, PIP5KL1

Column: pcbi.1005633.s012.xlsx-Table_S10-Unnamed_184
Caption: There are 82 stage III samples (Table 1), from which 82 sDNBs were identified (**S10 Table**)  The genes of sDNB of every sample in stage III for THCA.(XLSX)  Click here for additional data file
Genes (30): LONRF2, C1QL2, B3GNT8, MUC21, EPHB3, ASB15, MFGE8, SULT4A1, CDKN2B, TACSTD2, MROH6, PCDHA7, LIPH, PASK, CFHR2, MTCL3, PTPRZ1, AZU1, DRAXIN, IL1RAP, IL17RD, VTCN1, SLIT1, FN1, TCIM, MAMLD1, TAFA5, MRC2, ZNF560, SERPINA1

Column: pcbi.1005633.s012.xlsx-Table_S10-Unnamed_185
Caption: There are 82 stage III samples (Table 1), from which 82 sDNBs were identified (**S10 Table**)  The genes of sDNB of every sample in stage III for THCA.(XLSX)  Click here for additional data file
Genes (30): HRH1, DOK7, DPP4, CLDN10, RAB3B, SFTA2, ST6GALNAC5, PRR15, TP63, GAP43, TMPRSS4, GABRB2, P3H1, PERP, ICAM5, MDFI, TMEM79, SERPINB5, KCNJ2, SYT12, ULBP2, ITGA2, SFN, DUSP9, TMEM59L, NECTIN4, ANXA8, COL1A1, TIMP1, ITPKA

Column: pcbi.1005633.s012.xlsx-Table_S10-Unnamed_186
Caption: There are 82 stage III samples (Table 1), from which 82 sDNBs were identified (**S10 Table**)  The genes of sDNB of every sample in stage III for THCA.(XLSX)  Click here for additional data file
Genes (30): KRT15, TMEM92, B3GNT3, LURAP1L, KLK7, TLR2, MAMLD1, EPHB3, SYTL5, NECTIN4, PROS1, CST6, RYR1, MROH6, SPTBN2, DRAXIN, DCSTAMP, SLC34A2, SEMA5B, SLPI, SFTPB, SLC18A3, NGEF, SIGLEC6, GRHL3, DMD, TUBAL3, ARSI, PRSS12, AUTS2

Column: pcbi.1005633.s012.xlsx-Table_S10-Unnamed_187
Caption: There are 82 stage III samples (Table 1), from which 82 sDNBs were identified (**S10 Table**)  The genes of sDNB of every sample in stage III for THCA.(XLSX)  Click here for additional data file
Genes (29): LSMEM2, HCN4, SLIT1, S100A6, SRRM4, CD164L2, DPP4, ITPKA, CLDN16, DRAXIN, CTXN1, SYT12, BNC1, MMP13, OBP2A, CDSN, MDFI, ST6GALNAC5, EPHX3, SPTBN2, PSG8, KLK6, MYRF, ACAN, CDH6, FAM25A, NAPSA, KLK7, TMEM59L
